Source: Rummagene, which extracts columns of genes from supplementary tables. Genes are given as human symbols even where the study used another organism, and not in the table's order.

Genes (10): F2, F10, F3, F9, F8, F11, F12, ATP5PF, F5, F7
Column: v319.xml-Table_3-Formulation_code; v319.xml-Table_4-Formulation_Code

Paper: PMC10429704
